Gene lists read by software from the paper's tables and supplementary files (Rummagene). Names were converted to human gene symbols, whatever the organism studied; row order is not kept.

Genes (10): MMP9, HGF, ITGAM, CD44, FN1, FPR2, IGF1, SERPINA1, PPBP, VEGFA
Column: ijgm-14-7687.nxml--Gene_Symbol
Caption: (Formyl Peptide Receptor 2, degree: 15). Detailed information about the genes is listed in **Table 1**  Function and Connectivity of the 10 Hub GenesFN1VEGFAHGFMMP9PPBPCD44ITGAMIGF1SERPINA1FPR2

Paper: PMC8575484
